Gene lists read by software from the paper's tables and supplementary files (Rummagene). Names were converted to human gene symbols, whatever the organism studied; row order is not kept.

Genes (9): PPM1D PPP1CA PPP1R12A PPP2R5A PPP2R5B PPP2R5C PPP2R5D PPP2R5E PPP4C
Column: 41419_2025_8141_MOESM1_ESM.docx-0-gene

Paper: PMC12663271
